Gene lists read by software from the paper's tables and supplementary files (Rummagene). Names were converted to human gene symbols, whatever the organism studied; row order is not kept.

Genes (6): C2, C3, C4A, C5, C6, C7
Column: 12597_2020_Article_490.nxml--Unnamed_0
Caption: The fuzzy pairwise comparison matrix is as shown in (Table **3**)  Fuzzy pairwise comparison matrix for the main criteriaC1C2C3C4C5C6C7

Paper: PMC7775731
